Paper: PMC9427852
Gene lists read by software from the paper's tables and supplementary files (Rummagene). Names were converted to human gene symbols, whatever the organism studied; row order is not kept.

Column: 41467_2022_32791_MOESM10_ESM.xlsx-GV-rbpname
Caption: in the high-TE genes of GV and MII oocytes, respectively (Fig. 3a, Supplementary Data **7**)  Supplementary Data 7
Genes (98): QKI, TAF15, ALKBH5, LIN28A, HNRNPF, SAFB2, LSM11, RBM22, RBM4, TIAL1, NOP58, YWHAG, ATXN2, BCCIP, RBM14, EIF4A3, XRN2, SRSF2, TRA2A, SRSF4, ILF3, UPF1, LARP7, HNRNPH2, FMR1, NUDT21, PCBP2, PTBP2, WTAP, PUM2, SBDS, YBX1, RBFOX2, CPSF3, HNRNPA2B1, HNRNPC, RTCB, CPSF4, TNRC6A, HNRNPA1, FIP1L1, HNRNPU, U2AF2, ELAVL1, GNL3, IGF2BP3, RBM27, MBNL2, RBPMS, SFPQ, SLBP, PTBP1, FKBP4, CPSF7, EIF4G2, NPM1, KHSRP, SMNDC1, SRSF9, METTL14, DGCR8, IGF2BP1, CEBPD, WDR33, YTHDF2, CPSF2, HNRNPK, LIN28B, FUS, IGF2BP2, NONO, CIRBP, SRRM4, HNRNPD, SAMD4A, YBX2, CSTF2, HNRNPM, SF3B4, EZH2, CSTF2T, GTF2F1, SLTM, SRSF3, CPSF6, SRSF1, PABPC1, TARDBP, FAM120A, EWSR1, RO60, SND1, FXR2, MOV10, CELF4, TIA1, APC, SRSF7

Column: 41467_2022_32791_MOESM10_ESM.xlsx-MII-rbpname
Caption: in the high-TE genes of GV and MII oocytes, respectively (Fig. 3a, Supplementary Data **7**)  Supplementary Data 7
Genes (142): SLBP, TNRC6B, TARBP2, HNRNPA1, ZCRB1, RBMS1, PABPC1, ZC3H14, SYNCRIP, CPEB4, IGF2BP3, YBX1, CPSF2, ILF3, SRSF1, HNRNPM, SND1, FMR1, AKAP1, A1CF, MBNL1, HNRNPUL1, SRSF4, EIF4B, HNRNPD, KHSRP, HNRNPK, SRSF9, MBNL2, CPSF7, HNRNPF, TRA2A, SF3A3, LIN28A, SBDS, ALKBH5, SRRM4, TARDBP, DAZAP1, SRSF2, SRSF3, RO60, CPSF6, KHDRBS3, SSB, UPF1, U2AF1, SMNDC1, XRN2, TNRC6C, CAPRIN1, CSTF2, HNRNPC, TNRC6A, DDX42, IGF2BP2, IGF2BP1, PCBP2, CEBPD, ZC3H7B, SF3B4, ZFP36L2, NONO, MATR3, ELAVL1, TAF15, LIN28B, TIA1, NOVA1, HNRNPL, SRSF10, RBM6, SNRPA, RBM47, RBM10, AUH, RBM28, MOV10, PTBP2, FIP1L1, HNRNPA2B1, CPSF4, DGCR8, FUS, SRSF7, NPM1, NCBP3, HNRNPAB, NOP58, RBM5, EZH2, SFPQ, RBM41, HNRNPU, RBMS3, U2AF2, SF1, CPEB2, METTL14, ELAVL2, QKI, PUM1, RBM22, RBPMS, FBL, FAM120A, ZFP36, KHDRBS1, ELAVL4, KHDRBS2, DDX3X, EWSR1, ATXN2, EIF4A3, RC3H1, YTHDF2, RBFOX1, CSTF2T, METTL3, CELF4, RALY, RBFOX2, SAFB2, IGHMBP2, ELAVL3, FXR1, LARP7, CIRBP, PUM2, RBM27, LSM11, EIF4G2, PTBP1, APC, NOP56, CPSF1, FKBP4, YWHAG, TIAL1, WDR33, FXR2, DDX19B

Column: 41467_2022_32791_MOESM11_ESM.xlsx-humanGVunique-gene
Caption: human DEGs. Results yielded 247 GV-specific and 259 MII-specific genes (Fig. 4d, Supplementary Data **8**)  Supplementary Data 8
Genes (247): PCOLCE2, RBP1, SHD, ITIH2, PEDS1, RARRES2, TIMM22, TMEM132B, NFATC1, ACE2, DES, USP5, IRF2BPL, DND1, FADS3, SH3GL3, TOMM34, CAPN3, IAH1, ZSCAN29, TUBA4A, CTNNA2, WLS, CGREF1, VWA5A, TMEM268, CAVIN3, COL28A1, STK39, LAD1, HIPK1, PBX1, TGM7, PMM2, ABCB7, AARS1, GCHFR, CCDC167, RBCK1, MGAT5, CYP4X1, HPS3, FBLN7, ZFAND2A, AAR2, ST8SIA1, NRAP, PDXK, LRRC38, SLC25A1, ST14, NBL1, DYRK4, NAXD, RANGAP1, UBE2E2, LOXHD1, GAB2, BAG6, GABRG3, ALKBH3, CALCOCO2, DAAM2, TRAF6, SLC6A5, RNF41, HERC6, TMEM160, CAPN13, LGALS8, COPS7B, CCNB1IP1, GPR143, RPP40, HAP1, SH2D4A, PPM1G, GNPAT, TTF2, RAB5C, ESRP1, CNTN4, ZBTB5, GALNT18, BICDL1, PLEKHM2, ZC2HC1B, EIF4EBP1, CHRNA5, MEIS3, AHI1, CD47, BOLA2, ART5, RECQL4, RESP18, DRC10, TMEM132D, LIX1, POLDIP2, ERCC4, PDE6C, PLSCR2, IFNAR2, PORCN, CSMD1, ENPP1, LDLRAP1, NSG1, WRAP53, RGS14, GOLGA1, MEGF11, PPCS, POMGNT2, PDGFRL, EHD1, NAGK, CNPY3, CNTROB, DCTN1, BAALC, GRIK4, LYPD1, KLHL24, MCM3, PAQR7, CCAR2, LNX1, RALB, HPSE2, FBLN5, ZC3H12A, TRAK2, OSBPL3, SLC3A1, ADCY9, EFCC1, IDH2, HABP2, ORMDL1, DEGS2, IQCK, ILF2, SARDH, PDAP1, CTDNEP1, ETV5, TTYH2, VAT1, PITX1, FAM161B, SH3BGR, IER2, LTBP1, CEP128, DHCR7, GNAT2, FNTB, L3HYPDH, GFRA2, RING1, MPP2, ECI2, ICAM1, TNNT1, MCRIP1, BLOC1S3, MEGF10, MYPOP, EYA2, CIAO2A, RABL3, RAD51AP1, KMT5B, DUSP16, MB21D2, MORN2, GPR39, IP6K1, TRIM45, SLC25A20, SLC13A4, FTCD, PFKP, SEC61A2, DCDC2C, GCNT3, ERCC2, CUTC, CHAC1, ABCF2, ADI1, SLC38A8, PLEK2, RHOC, CCDC51, THOC7, EPN1, OSBP, STK16, CDA, CYP20A1, AHRR, STIMATE, MECP2, THBS4, WIPI2, ASB6, TRAM2, ITM2C, F2, GNPTAB, RIMBP2, AOAH, ELMO1, SMPD3, EPHB1, GSDME, RC3H2, XYLT1, SLIT3, GATC, SLC9B2, CR2, DMKN, ATG7, SLC25A33, VEGFB, ADIPOR2, RASGRP3, DAB2IP, CYB5D2, ECHS1, MAF1, CHURC1, NANOS1, DUSP22, ABHD2, SLC12A5, DNAH9, PIKFYVE, ENTREP1, OSBPL10, POLR2M, FAM110A, SAMD5

Column: 41467_2022_32791_MOESM11_ESM.xlsx-humanMIIunique-gene
Caption: human DEGs. Results yielded 247 GV-specific and 259 MII-specific genes (Fig. 4d, Supplementary Data **8**)  Supplementary Data 8
Genes (259): CWF19L2, ARL5A, CMTM7, LYAR, HTATSF1, LTN1, DDX10, CSPP1, GRB7, KDM4D, ELF1, MOB3B, SVOPL, HMMR, MCM10, ATM, CEP57, CIP2A, TOP2A, SLC27A6, PRXL2A, NUP42, DDX21, ATP2B1, TMCC1, NT5DC3, ARL6IP5, TUBD1, BDP1, YME1L1, CASP6, BCLAF3, MYO6, FAM220A, SRFBP1, TMEM68, EIF2A, NIPA2, CENPK, SS18L2, KIF3A, SLU7, SMC2, HOMER1, RAB13, TTC14, DAAM1, SNAPC1, NDUFAF1, MRPL49, ESRRA, EFCAB7, CCDC28A, SH3BGRL3, GLO1, PFKFB2, NAB1, HDAC3, CEBPZOS, IGFBP6, TMED4, MTRR, ZC3H7A, RAB27B, B3GNT2, CASP2, FIG4, TNRC6A, SETD5, SMAD5, ABCA1, STX2, IQGAP1, E2F8, HK2, TRIM6, IARS2, OXR1, HELZ, MTMR6, RPS18, MKNK2, ZHX1, RMND5A, KIF15, INTS8, GTF2E1, SGO1, PSME2, ESF1, FAM89A, TRMT13, SNX14, HTR2A, ENAH, FN1, KMT2E, UQCRH, CLK1, CENPL, CPS1, RPL22L1, KLHL11, PPIL3, ELK3, ABCA5, LARS1, CCDC15, NDUFV2, GSTP1, SAMTOR, TRIM59, FAM174A, VMP1, GABPB1, CUL5, SERPINB9, MSMO1, CETN3, SRP72, RRAGB, MELK, PRDX3, MOB1A, DHX9, AGO2, EPB41L5, MAGI1, PPP3CA, HERC3, XPOT, VPS13C, NOC3L, AKIRIN2, AKIRIN1, GABARAPL2, OOSP2, HPF1, NUSAP1, DNAJC19, NUP133, INPP5F, SEMA3A, AFF4, GGT1, EXOSC3, HMGB2, OTUD3, NID2, MSH3, OXSR1, TSN, SDE2, PXYLP1, PCF11, ABTB2, ACTB, PER2, LMOD3, VIM, ZDHHC6, WASHC4, HNRNPR, IMPA1, PCMTD1, BCL10, UACA, POLB, EIF1AX, PRTG, ADGB, THOC2, NARS2, MTF2, CLIC1, SENP7, GRM8, QTRT2, PAK1IP1, CCZ1, PPP4R3A, NEMP1, ARMC1, CSTF2, FBXO16, P4HA1, CWC22, USP25, PLPPR2, ARHGAP18, PTPN13, LIMA1, SCARB2, TRIT1, PET100, STRAP, SBNO1, SEC61G, RHOBTB3, CKAP5, P3H2, MAP4K3, CLDN18, HACD3, GOPC, RO60, RLF, TSTD2, CEP152, DNAJC24, SASS6, PROSER1, MED13, NIPAL1, SYCE3, RPS13, UNG, ASAH1, LRRC3B, MOB4, PNRC2, WEE2, CCNG1, TCAF1, TMEM69, DEPDC1B, BACH1, IGFBP7, NOP58, TMEM14A, RARS1, SLC38A9, BUD13, IDH1, POPDC1, DMD, CNOT6, NEMF, IRF8, TOP2B, RPS17, SYT16, RSF1, CFAP299, CCDC77, LAMP2, CNGB3, GCFC2, GEM, AMBP, SAV1, TMEM154, NCOR1, NKTR, PRPS2, DNMT1, LMLN, DIS3, MITF

Column: 41467_2022_32791_MOESM14_ESM.xlsx-secreted_protein-MyList; 41467_2022_32791_MOESM14_ESM.xlsx-secreted_protein-Gene_Symbol; 41467_2022_32791_MOESM14_ESM.xlsx-TPM-MyList
Caption: expression. Moreover, we found that the top nine secreted proteins (Fig. 5d, Supplementary Data **11**)  Supplementary Data 11
Genes (22): GALNT1, LRRC17, FAM24B, OOSP2, IFNAR2, IGFBP7, HMGB2, ASAH1, CALU, NID2, PCOLCE2, SPOCK1, ABI3BP, SEMA3A, NT5DC3, FN1, LTBP1, PRXL2A, LAMB1, CD164, IL23A, NOTCH2NLA

Column: 41467_2022_32791_MOESM13_ESM.xlsx-Sheet1-rbpname
Caption: the enrichment of 3ʹ-UTR motifs as shown in Supplementary Fig. 8 and Supplementary Data **10**  Supplementary Data 10
Genes (192): RTCB, RBM42, QKI, SMNDC1, LIN28A, KHDRBS2, SND1, DDX19B, HNRNPA1, NPM1, ATXN2, MSI1, AKAP1, BCCIP, CPSF4, ZFP36, SRSF4, YTHDF2, HNRNPD, ELAVL4, CIRBP, RBFOX1, NOP58, G3BP2, DAZAP1, YBX3, PUM2, HNRNPUL1, CPSF7, U2AF2, TIA1, NUDT21, SF1, FUS, IGF2BP1, ELAVL3, CPSF3, SNRNP70, HNRNPH3, SAMD4A, METTL14, TRA2A, ILF3, FIP1L1, GTF2F1, U2AF1, RAVER1, KHDRBS1, TNRC6C, SFPQ, HNRNPC, ZC3H14, PTBP2, NELFE, EZH2, HNRNPAB, SRSF3, ELAVL1, NOP56, MOV10, HNRNPF, YBX2, RBMS3, AUH, SLBP, FMR1, HNRNPM, A1CF, HNRNPA2B1, RBM5, SRP14, RBM22, RBMS1, SAFB2, SRSF2, GNL3, RBM4, ENOX1, RBM14, LARP7, SLTM, CEBPD, HNRNPDL, MBNL2, WTAP, EWSR1, RBM41, CELF5, RO60, EIF4B, NUCLEOLIN, FXR1, NOVA1, DDX3X, FBL, ELAVL2, METTL3, CSTF2T, TNRC6B, SNRPB2, RBFOX3, EIF4G2, ZC3H7B, KHSRP, EIF4A3, HNRNPU, RBM6, RBM28, RALY, PCBP2, ZC3H10, RC3H1, ESRP2, SRSF7, PABPC1, IGF2BP3, FAM120A, IGF2BP2, SYNCRIP, TNRC6A, ZRANB2, FKBP4, LSM11, IGHMBP2, MBNL1, TIAL1, DGCR8, PPRC1, SBDS, ERI1, MATR3, TARBP2, SRSF1, APC, RBM27, CPSF2, SRRM4, G3BP1, HNRNPL, CNOT4, HNRNPA1L2, HNRNPA3, HNRNPH2, ALKBH5, RBM24, SRSF6, ANKHD1, PTBP1, YBX1, SNRPA, ZNF638, RBM25, WDR33, SRSF5, PABPN1, ZCRB1, SRSF10, CPSF1, CPEB2, NONO, SF3B4, TAF15, YWHAG, RBM8A, CELF4, PUM1, CSTF2, DDX42, RBFOX2, RBM10, SF3A3, TRA2B, XRN2, RBM47, SSB, CAPRIN1, RBMX, FXR2, HNRNPK, LIN28B, CELF6, CPSF6, PABPC3, SRSF9, RBPMS, TARDBP, ZFP36L2, UPF1, KHDRBS3, IFIH1, CPEB4, NCBP3

Column: 41467_2022_32791_MOESM13_ESM.xlsx-Sheet2-rbpname
Caption: the enrichment of 3ʹ-UTR motifs as shown in Supplementary Fig. 8 and Supplementary Data **10**  Supplementary Data 10
Genes (9): RBFOX2, CPSF6, SRSF1, CELF4, EZH2, CEBPD, SRSF4, SRSF2, FMR1
